Paper: PMC6679221
Source: Rummagene, which extracts columns of genes from supplementary tables. Genes are given as human symbols even where the study used another organism, and not in the table's order.

Column: cancers-11-00977.nxml--Patient
Caption: p13, and p14 had tubular adenoma, while patients p5 and p13_2 had serrated adenoma (**Table 2**)  The clinical information of colorectal adenomatous and CRC patientp2p4p5p6p7p10p11p12p13p13_2p14
Genes (5): EXOSC9, EXOSC2, EXOSC1, EXOSC6, EXOSC10
